Paper: PMC3598076
Gene lists read by software from the paper's tables and supplementary files (Rummagene). Names were converted to human gene symbols, whatever the organism studied; row order is not kept.

Column: emmm0005-0344.nxml--Unnamed_0
Caption: cell cycle-dependent manner (North et al, 2003). SIRT3, SIRT4 and SIRT5 are mitochondrial proteins (**Table 1**)  Mass, activity and localization of mammalian sirtuinsSIRT1SIRT2SIRT3SIRT4SIRT5DemalonylaseDesuccinylaseSIRT6DeacetylaseSIRT7
Genes (7): SIRT1 SIRT2 SIRT3 SIRT4 SIRT5 SIRT6 SIRT7
